Paper: PMC8383446
Gene lists read by software from the paper's tables and supplementary files (Rummagene). Names were converted to human gene symbols, whatever the organism studied; row order is not kept.

Column: fmolb-08-714706.nxml--Uniprot_Id
Caption: whether these candidate biomarkers could be used to diagnosis CAS, ROC analysis was performed (**Table 2**)  The results of ROC analysis for the potential biomarkersACP2PLD3HLA-CGGHCALML3IL2RB
Genes (6): PLD3, ACP2, GGH, HLA-C, CALML3, IL2RB
